Source: Rummagene, which extracts columns of genes from supplementary tables. Genes are given as human symbols even where the study used another organism, and not in the table's order.

Genes (9): THY1 PTPRC ABCB1 CD44 ABCG2 PECAM1 EGFR CSPG4 PROM1
Column: supp_awt025_brain-2012-01932-File008.docx-2-Epitope
Caption: Supplementary Data

Genes (11): ABCG2 OLIG2 ABCC4 ABCC5 VWF GFAP ABCC2 ABCC1 GAPDH AIF1 ABCC3
Column: supp_awt025_brain-2012-01932-File008.docx-3-Target
Caption: Supplementary Data

Paper: PMC3634193
